Paper: PMC11154710
Source: Rummagene, which extracts columns of genes from supplementary tables. Genes are given as human symbols even where the study used another organism, and not in the table's order.

Column: mmc2.docx-0-Candidate_gene_Nearest_gene
Genes (7): CHID1 CUX2 SMAD3 MUC6 AP2A2 TSPAN4 RALYL

Column: mmc3.docx-0-gene
Genes (42): ELFN1 ZMYM4 HRH3 SGSM1 LRRN2 MAP6 ADD3 PWP2 LEPR SORCS2 SDHB ESR1 NFIA TFAP2E ACTR1A ETNK2 GLOD5 SMAP2 PSMB2 PMEPA1 JAG2 RBM20 PTPRT EYA3 MEIOC SERPINI1 NME7 EPHB2 SMNDC1 ARHGAP40 STK40 AGPAT4 SLA2 WNT3 VAV3 MEGF11 PDE4B MTG2 UNC5C NFATC2 LDLRAP1 KIAA0319L

Column: mmc4.docx-0-Input
Genes (9): PSMB2 LEPR NFATC2 SDHB PWP2 AGPAT4 SMAD3 JAG2 NME7
